Paper: PMC12826203
Gene lists read by software from the paper's tables and supplementary files (Rummagene). Names were converted to human gene symbols, whatever the organism studied; row order is not kept.

Column: medi-105-e47228.nxml-Table_1-Symbol; medi-105-e47228.nxml-Table_2-Gene; medi-105-e47228.nxml-Table_3-Exposure; medi-105-e47228-s001.pdf-294-NR1H3
Genes (5): HIF1A NCOA1 NR1H3 SIRT1 SREBF1

Column: medi-105-e47228-s001.pdf-294-FOXA1
Genes (10): FOXC1 FOXF2 GATA2 GATA3 HINFP HOXA5 MAX MEF2A NFIC NFKB1
